Gene lists read by software from the paper's tables and supplementary files (Rummagene). Names were converted to human gene symbols, whatever the organism studied; row order is not kept.

Genes (12): ACTL6B, CDO1, DISP2, GABRD, KCNB1, KEL, KIAA0408, LAT2, RRH, SVOP, SYN1, XKR7
Column: mmc1.pdf-4-Gene_Symbol; mmc2.pdf-13-Gene_Symbol

Genes (20): CACNA1B, CDKN1A, CHGB, CPLX2, CPNE9, DNAI7, GNAO1, HRH3, INSM2, KCNS2, PSORS1C2, SEZ6, SLITRK1, SNTG1, SPMAP1, SPTBN4, SRRM3, TMEM145, UNC79, UNC80
Column: mmc1.pdf-5-CABP1; mmc2.pdf-14-CABP1

Genes (20): ATP1A1, CALR3, CHGA, CHRNB2, FCER1G, GJA4, HPCA, KCNC1, LRIT3, MMP24, PPFIA4, PRELID2, RAB3C, RAB44, REST, SCRT1, SCRT2, SNAP25, SRRM4, TRIM67
Column: mmc1.pdf-6-KDSR; mmc2.pdf-15-KDSR

Paper: PMC11456559
